Paper: PMC9556701
Gene lists read by software from the paper's tables and supplementary files (Rummagene). Names were converted to human gene symbols, whatever the organism studied; row order is not kept.

Column: fonc-12-1017635.nxml--gene
Caption: significantly differentially expressed between PCa tissue and normal prostate tissue (P<0.05), as shown in **Table 1**  41 genes that were significantly differentially expressed between PRAD tissue and normal prostate tissueSNORD46AC138956.1AL645608.3AURKBPKMYT1GPC2ASF1BSGO1AC010624.4C3orf35IGHV7-81MAPK8IP2BAIAP2L2AL645608.6CDK1IMPDH1P8SNHG12AP004608.1MSH5PAQR6PRR22AC124944.3CDCA5LIME1AC007387.1AC078883.3PIMREGAP000844.2HOXB-AS2CPT1BAGAP13PSNORD6AL513329.1RRM2KIFC1EZH2CTAGE7PPRDX3P2SKA1LRRC31NCAPH
Genes (21): CDCA5, SKA1, MAPK8IP2, CPT1B, PRR22, GPC2, LIME1, PKMYT1, ASF1B, EZH2, PIMREG, LRRC31, AURKB, NCAPH, BAIAP2L2, MSH5, SGO1, PAQR6, KIFC1, CDK1, RRM2
